Paper: PMC5266269
Source: Rummagene, which extracts columns of genes from supplementary tables. Genes are given as human symbols even where the study used another organism, and not in the table's order.

Column: pone.0170632.s002.xlsx-D_down-sampled_in_FFPE-Unnamed_1
Caption: Differential gene expression analysis revealed 2133 differentially sampled genes with FDR<0.05 (**S2 File**)  Excel sheets.There are five tabs: (A) Results of the differential gene sampling analysis. Genes are sorted by significance. (B) List of differentially sampled genes with FDR <0.05. (C) List of over-sampled genes in FFPE samples sorted by gene name. The majority are non-coding RNA belonging to specific gene families and have no functional annotation. (D) List of down-sampled genes in FFPE sorted by gene name. The majority are protein-coding genes. (E) Gene ontology enrichment(XLSX)  Click here for additional data file
Genes (868): AAMP, ABCA3, ABCF1, ACLY, ACOT7, ACTB, ACTG1, ACTL6A, ADGRL1, ADPRS, ADRM1, AHSA1, AIMP2, AIP, ALAS1, ALDH18A1, ALDOA, ALDOC, ALKBH2, ALKBH4, ALKBH7, ALYREF, AMFR, ANGPTL1, ANXA7, AP1S1, AP2M1, APBB1, APEH, APRT, AQP1, ARF1, ARF5, ARL6IP4, ARMC6, ARMCX6, ARPC3, ARPIN-AP3S2, ASMTL, ASTN1, ATAD3A, ATG101, ATL1, ATP5F1A, ATP5F1B, ATP5F1C, ATP5F1D, ATP5MC1, ATP5ME, ATP5MF, ATP5MF-PTCD1, ATP5MK, ATP5PB, ATP5PF, ATP5PO, ATP6AP1, ATP6AP2, ATP6V1F, ATP6V1G1, AURKAIP1, B4GALT2, B4GAT1, BABAM1, BAD, BAG6, BAP1, BCAN, BCAP31, BCHE, BCKDHA, BCL7C, BEX1, BEX3, BIRC5, BLOC1S1, BLOC1S4, BLVRA, BOLA2B, BOP1, BRINP2, BRMS1, BRPF1, BSG, BTBD2, BTF3, BUD31, BYSL, BZW2, C11orf71, C11orf98, C12orf57, C18orf21, C19orf53, C1QBP, CA10, CA14, CACNG4, CADM4, CALM3, CALR, CANX, CAP1, CAPG, CASTOR2, CBR1, CBX1, CCAR2, CCDC107, CCDC12, CCDC124, CCDC167, CCDC28B, CCDC51, CCNB1, CCT3, CCT4, CCT5, CCT7, CCT8, CD2BP2, CD320, CD63, CD82, CD9, CDC123, CDC20, CDC25C, CDC34, CDC37, CDC45, CDC5L, CDH4, CDK5, CENPM, CENPQ, CENPV, CENPW, CEP131, CFAP20, CFL1, CHCHD6, CHMP2A, CHURC1-FNTB, CKAP2, CKAP5, CKB, CKS1B, CKS2, CLPB, CLSTN1, CLTB, CLU, CNMD, COA6, COPE, COPG1, COPG2, COPS4, COPS6, CORO7-PAM16, COX17, COX4I1, COX5B, COX6A1, COX6B1, COX6C, COX7A2, COX7C, COX8A, COXFA4, CPSF3, CRACD, CRISPLD1, CRYM, CSPG5, CST3, CTNNA1, CTR9, CUEDC2, CUTA, CXXC1, CYC1, DAD1, DAG1, DAXX, DBI, DCHS1, DCTN2, DCTPP1, DCXR, DDAH2, DDOST, DDX1, DDX23, DDX39A, DDX49, DEAF1, DEPDC1B, DGCR6L, DHPS, DHRS7, DHX9, DNAAF2, DPM1, DPM3, DPP3, DRAP1, DRG1, DYNC1H1, DYNC1I2, DYNLL1, EBNA1BP2, EBP, ECH1, ECHS1, ECSIT, EDF1, EEF1A1, EEF1B2, EEF1E1, EEF1G, EEF2, EID1, EIF3G, EIF3I, EIF3K, EIF4A3, EIF4G1, EIF4H, EIF6, ELOB, EMC6, EMC9, ENDOG, EPHB2, EPHB3, EPRS1, ERH, ERI3, ESD, EXOSC4, EXOSC5, EZR, FAM181B, FAM234A, FAM32A, FAM50A, FARSA, FASN, FAU, FCGBP, FCRLB, FDPS, FEZ1, FH, FIBP, FIS1, FKBP2, FKBP4, FLYWCH2, FMC1-LUC7L2, FRAS1, FSCN1, FSD1, FTSJ3, GADD45G, GADD45GIP1, GAPDH, GARIN5A, GEMIN5, GET3, GFER, GFUS, GHITM, GNAZ, GNB2, GOT2, GPI, GPR17, GPRIN1, GPS1, GPX4, GSS, GSTP1, GTF2B, GTF2F1, GUK1, H1-2, H1-3, H1-4, H1-5, H2AC11, H2AC12, H2AC13, H2AC14, H2AC15, H2AC16, H2AC17, H2AC18, H2AC19, H2AC20, H2AC21, H2AC4, H2AC6, H2AC7, H2AC8, H2AX, H2AZ1, H2BC11, H2BC12, H2BC13, H2BC14, H2BC15, H2BC17, H2BC18, H2BC21, H2BC3, H2BC5, H2BC9, H3-3A, H3C1, H3C10, H3C11, H3C12, H3C13, H3C14, H3C15, H3C2, H3C3, H3C4, H3C7, H3C8, H4C1, H4C11, H4C13, H4C14, H4C2, H4C3, H4C4, H4C5, H4C6, H4C8, HAPLN1, HAX1, HEY1, HINT2, HK1, HMGB2, HNRNPH2, HNRNPK, HNRNPM, HR, HRAS, HSD17B10, HSP90AA1, HSP90AB1, HSP90B1, HSPA13, HSPA4, HSPA5, HSPA8, HSPBP1, HSPD1, HTRA2, ID1, ID3, IDH3G, IFI27L2, IGFBP2, IGSF8, IK, ILF2, IMMT, IMPDH2, INCENP, INTS5, IPO4, JMJD7, JPT1, KCNIP1, KCTD5, KDM1A, KEAP1, KGD4, KIF20A, KIF2C, KIFC1, KPNA2, LAMTOR2, LAMTOR4, LDHB, LENG1, LGALS1, LLGL1, LMAN2, LMNB2, LRP5, LRRC42, LSM4, LSM7, MACROD1, MAD2L2, MAGED1, MAGED2, MAGEF1, MAP1LC3A, MAZ, MCM10, MCM2, MCM5, MCRS1, MDH2, MEX3D, MFAP1, MICOS13, MIF, MINPP1, MMADHC, MPG, MRPL11, MRPL12, MRPL14, MRPL15, MRPL16, MRPL18, MRPL23, MRPL24, MRPL28, MRPL33, MRPL38, MRPL40, MRPL44, MRPL51, MRPL54, MRPL55, MRPL58, MRPS12, MRPS18A, MRPS18B, MRPS21, MRPS24, MRPS26, MRPS28, MRPS34, MRPS9, MRTO4, MT3, MTA2, MUL1, MYDGF, MYG1, MYH10, MYL12B, MYL6, MYL6B, MZT2B, NAA38, NAXE, NCAN, NCAPD2, NCAPH, NCAPH2, NDUFA1, NDUFA12, NDUFA13, NDUFA2, NDUFA6, NDUFA7, NDUFA8, NDUFAB1, NDUFB10, NDUFB11, NDUFB4, NDUFB6, NDUFB7, NDUFB8, NDUFB9, NDUFC2, NDUFS2, NDUFS3, NDUFS4, NDUFS5, NDUFS6, NDUFV1, NELFB, NELFE, NFKBIL1, NHP2, NIFK, NLGN3, NME1, NME1-NME2, NME2, NOL7, NOMO1, NOP56, NPM1, NPM3, NR2C2AP, NT5C, NTHL1, NTMT1, NUBP1, NUCLEOLIN, NUDC, NUDT1, NUF2, OAT, ODC1, OLIG2, OS9, P4HB, PACC1, PAF1, PAFAH1B3, PAPSS1, PARD6A, PARK7, PARP1, PBDC1, PBK, PCCB, PCDHGC3, PCSK1N, PDAP1, PDCL, PDCL3, PDGFRA, PDIA4, PDIA6, PDZRN4, PEMT, PEPD, PFDN6, PFKM, PGAM1, PGD, PGLS, PGM1, PHAX, PHB1, PHB2, PHF5A, PHGDH, PHPT1, PIK3R2, PIMREG, PKM, PLGRKT, PLOD1, PMF1-BGLAP, PNMA8A, POC1A, PODXL2, POLD1, POLDIP2, POLR1H, POLR2F, POLR2G, POLR2I, POLR2J, POLR2L, POLR3C, POLR3GL, POMGNT1, POP7, POR, PPIB, PPP1CA, PPP1R14B, PPP1R26, PPP2R1A, PPP2R5D, PPP4C, PQBP1, PRADC1, PRDX1, PRDX2, PRDX4, PRDX5, PRELID1, PRKAR1B, PRKCSH, PRMT1, PRMT5, PRPF19, PRPF31, PRPF8, PSAT1, PSENEN, PSMA6, PSMA7, PSMB10, PSMB3, PSMB4, PSMB5, PSMB6, PSMB7, PSMC1, PSMC3, PSMC4, PSMD1, PSMD13, PSMD2, PSMD3, PSMD4, PSMD7, PSMD8, PSME1, PTDSS2, PTH, PTMA, PTMS, PTN, PUF60, PUSL1, PYGB, R3HCC1, RABAC1, RABL6, RAC3, RACK1, RAMP1, RANBP1, RASSF2, RBM10, RBM42, RCC1L, RECQL4, REEP6, RFXANK, RHOC, RNASE4, RNASEH2A, RNF181, RNF20, RNF25, ROMO1, RPA2, RPL10, RPL10A, RPL11, RPL13, RPL13A, RPL17, RPL18, RPL18A, RPL19, RPL23A, RPL24, RPL26, RPL26L1, RPL27, RPL27A, RPL29, RPL32, RPL35, RPL35A, RPL36, RPL36A-HNRNPH2, RPL36AL, RPL4, RPL6, RPL7, RPL7A, RPL8, RPLP0, RPLP1, RPLP2, RPN2, RPS10, RPS10-NUDT3, RPS11, RPS12, RPS14, RPS15, RPS17, RPS18, RPS19, RPS2, RPS20, RPS23, RPS24, RPS25, RPS26, RPS27A, RPS3, RPS3A, RPS4X, RPS5, RPS6, RPS7, RPS8, RPS9, RPSA, RRP9, RTCB, RUVBL2, S100A6, S100B, SAPCD2, SARS2, SART1, SCAND1, SCAP, SCRG1, SCYL1, SDHA, SDHB, SEC61A1, SEC61B, SELENOK, SERF1B, SERGEF, SERPINA3, SEZ6L, SF3B2, SF3B5, SF3B6, SGTA, SHMT2, SIL1, SLC22A17, SLC25A11, SLC25A4, SLC25A5, SLC25A6, SLC39A3, SLC39A7, SLC52A2, SLX9, SMARCA4, SMARCA5, SMIM20, SNRPA, SNRPB, SNRPC, SNRPD2, SNRPD3, SNW1, SOD1, SOX2, SOX8, SP6, SPAG5, SPAG7, SPC24, SPP1, SPTBN1, SRPRB, SSNA1, SSR4, SSRP1, STIP1, STMN3, STOML2, STUB1, STX10, SUCLG1, SUPT16H, SURF2, SYNJ2BP-COX16, TACO1, TADA3, TALDO1, TARS1, TBCA, TBCB, TCEAL2, TCEAL8, TCEAL9, TEDC1, TEN1, TFPT, THAP4, THOP1, THRAP3, THYN1, TIMM8B, TK1, TM7SF2, TMED1, TMED9, TMEM115, TMEM121, TMEM147, TMEM198, TMEM205, TMEM256, TMEM63B, TMEM9B, TMSB10, TMSB4X, TNFAIP6, TNFRSF21, TOMM22, TOP2A, TPI1, TRAF7, TRAFD1, TRAP1, TRIM28, TROAP, TSEN34, TSPAN13, TSR3, TTYH1, TUBA1A, TUBA1B, TUBB, TUBB2A, TUBB2B, TUBB4B, TUFM, TVP23C-CDRT4, TWF2, TXN, UBA52, UBB, UBC, UBE2C, UBE2S, UBE2T, UBL4A, UBL5, UBL7, UBTF, UBXN1, UFC1, UNC45A, UQCC3, UQCR10, UQCRC1, UQCRFS1, UQCRQ, UROD, USF1, USP19, USP22, USP5, UTP11, VARS1, VCP, VDAC2, VIM, VPS37D, VPS51, WDR18, WDR46, WRAP53, WSCD1, XRCC5, XRCC6, XRN2, YBX1, YIF1A, YIF1B, YJU2, YRDC, YWHAQ, ZC3HC1, ZCRB1, ZNF428, ZNF622, ZNF777, ZNF853, ZNRD2, ZWINT

Column: pone.0170632.s003.docx-0-Formalin-fixed_paraffin-embedded_samples_1; pone.0170632.s004.docx-0-Unnamed_0; pone.0170632.s004.docx-0-FF_AA6360-FFPE_AA6364; pone.0170632.s004.docx-0-FF_AA6361-FFPE_AA6365; pone.0170632.s004.docx-0-FF_AA6362-FFPE_AA6366; and 1 more
Caption: PTEN, PDGFRA and TP53 [1, 3, 33] also harboured many of these mutational artefacts (**S1 Table**)  mpileup changes in GBM associated genes.Number of mpileup substitutions with respect to the reference genome. Gray shaded areas indicate C>T and G>A changes.(DOCX)  Click here for additional data file
Genes (6): IDH1, IDH2, NF1, PDGFRA, PTEN, TP53

Column: pone.0170632.s006.docx-0-Ensembl_Gene_ID
Caption: 38 predictors selected by the model, ten overlapped with the Verhaak 840-gene signature [1] (**S4 Table**)  Best gene predictors of GBM molecular classification.Grey shaded areas indicate genes included in Verhaak’s gene signature.(DOCX)  Click here for additional data file
Genes (37): ABCG1, ADAM19, BMAL1, C19orf44, CA12, CAPN13, CASP8, CCND2, CLIC2, CLUL1, DMRTA2, DRG2, FBN3, FBXO3, FHDC1, GNAI1, HNRNPA3, HNRNPH1, KCNK4, LACTB, LTBP2, MPZ, MRC2, NABP1, NRP1, OR4N2, OTULIN, POLE4, PSTK, RAI14, RBP1, RNF135, TKTL2, TNFAIP8, TRIM67, ZDHHC22, ZNF211

Column: pone.0170632.s006.docx-0-Associated_Gene_Name
Genes (27): ABCG1, C19orf44, CA12, CAPN13, CCND2, CLIC2, CLUL1, DMRTA2, DRG2, FBN3, FHDC1, HNRNPA3, HNRNPH1, KCNK4, LACTB, MPZ, NABP1, OR4N2, OTULIN, POLE4, PSTK, RAI14, RBP1, RNF135, TKTL2, TRIM67, ZDHHC22
